Paper: PMC10593865
Source: Rummagene, which extracts columns of genes from supplementary tables. Genes are given as human symbols even where the study used another organism, and not in the table's order.

Column: main.nxml--Protein
Caption: and chitinase-3-like protein 1 (+14%) were the top proteins with increased levels at T2. **Table 2**  Top 20 Proteins With The Largest Fold Change at T1 and T2, RespectivelyEstimateAxin-1CASP-3CD40-LDNERCD69EGFRFADDHSP 27hK11KLK6LITAFMPOMBSIRT2OSMLOX-1PTX3PECAM-1EGFPRLS100A12PAR-1SRCTGF-αPRSS8ST1A1TNFSF14CD40VIM
Genes (24): PTX3 SIRT2 CD40LG TNFSF14 LITAF OSM EGFR CASP3 KLK11 KLK6 MB PRSS8 CD69 PECAM1 CD40 PRL VIM MPO FADD EGF S100A12 DNER SULT1A1 SRC

Column: mmc2.xlsx-STab_2_All_studied_proteins-Unnamed_1
Caption: to clinical effects and seizure quality. ECT parameters from this study are summarized in **Table S1**  Supplementary Tables 1-5
Genes (156): WFDC2 NRTN PRL IL7 TNFRSF4 IL17C KLK11 OSM PGF GAL MMP10 LYN GDF15 TNFSF12 CCL11 ADA FABP4 ICOSLG CCL4 MIA LITAF RETN IL33 CCL2 SELE TGFA MMP7 ERBB3 LEP TNFRSF10B CD274 SLAMF1 RNASE3 CTSL CCL20 LILRB4 AR SRC CD40 CCL3 IL10RB SELPLG PTPN22 TNFRSF1B FAS IL4 IL18 IFNG TNF IKBKG IL12B PAPPA EGF IL1RN IL6 FADD CXCL11 MB TNFSF11 EPO CCL25 TNFSF13B KLK6 IL10RA MICA SPON1 DNER TNFRSF11B LIFR CCL19 TNFSF14 MPO LIF CXCL5 CCL13 CDKN1A IL13 CXCL9 IL20RA STAMBP IL27 NGF TNFRSF9 IL33R PARK7 CDCP1 AGRP REN EZR FASLG CCL7 CD6 IL2RB SIRT2 CXCL10 HGF ERBB4 CCL28 CTSD ITGB1BP2 TNFRSF1A CCL8 IL22RA1 CXCL1 CA9 CXCL13 FOLR1 CASP3 TSLP PRSS8 AXIN1 ITGA1 PTX3 TF ESM1 NPPB CD244 IL17RB MYD88 MME CD69 REG4 CXCL16 LTA FGF19 CCL23 CDH3 CX3CL1 MMP3 EGFR AGER KITLG S100A12 IL17A VEGFD XPNPEP2 THPO SULT1A1 TRRAP CSF1 CXCL6 IL2 CSTB IL5 CHI3L1 TNFSF10 IL10 VIM NTRK3 PECAM1 CD40LG CD5 NTF3 CST5 IL6R TEK

Column: mmc2.xlsx-STab_2_All_studied_proteins-Unnamed_3
Caption: to clinical effects and seizure quality. ECT parameters from this study are summarized in **Table S1**  Supplementary Tables 1-5
Genes (199): EPO REG4 CXCL13 CX3CL1 IL33R EGF F2R SPON1 SLAMF1 THPO PARK7 FOLR1 TNFSF14 CXCL11 IL1A CCL20 CDKN1A CCL3 LTA EGFL7 FGF19 TNFRSF9 CD40 MMP7 IL16 ESM1 MYD88 AGRP VEGFD LGALS3 PAPPA FGF23 PRL TNFSF12 CXCL1 MMP12 SULT1A1 LIF AXIN1 KLK11 PTX3 CSF1 LEP OLR1 MMP3 TNFSF13B PRSS8 GH1 NTF3 EIF4B CXCL9 IL17C TNFRSF10B HSPB1 NTRK3 ADM CASP3 STAMBP IL24 TSLP CCL11 CCL28 THBD NGF IL2 IL27 XPNPEP2 IL4 SELE FURIN F3 MDK LYN DNER IL18 PLAU IL6R CCL7 REN IL18R1 LIFR ADA CCL13 CST5 FASLG IL33 TNFRSF1B LITAF IL20 IL5 MPO CXCL8 KDR IL10RB PDGFB TNFRSF4 ICOSLG RNASE3 IL2RB FLT3LG CASP8 IFNG CD6 TGFB1 HAVCR1 S100A12 TNFRSF11B CD274 MUC16 AGER CXCL16 MICA MIA CCL23 CXCL6 MMP10 SELPLG IL6 IL1RN ERBB2 PLAUR FST CCL8 CXCL10 IL22RA1 IL10RA PGF DKK1 SIRT2 IL20RA MMP1 TNF CCL25 BSG CDH3 VIM IL10 FGF5 CD5 KITLG CCL19 NPPB LILRB4 EIF4EBP1 IL17A VEGFA EZR MB PLAT FABP4 HGF HBEGF PTPN22 CEACAM5 GAL KLK6 GDNF RETN IL15RA CHI3L1 IL12B ARTN EGFR CD40LG IL17RB WFDC2 CA9 OSM ERBB4 CTSD TEK NRTN CCL4 ERBB3 TGFA ITGA1 ACP5 TNFRSF1A CTSL FGF21 PECAM1 CDCP1 IL7 EPCAM ITGB1BP2 SRC FAS TNFSF10 AREG CXCL5 CD244 CCL2 GDF15 IL13 FADD TNFSF11 CSTB CD69 IKBKG

Column: mmc2.xlsx-STab_3_Time_effect-Unnamed_1; mmc2.xlsx-STab_4_ECT_param_correlation-Unnamed_1; mmc2.xlsx-STab_5_Treatment_response-Unnamed_1
Caption: to clinical effects and seizure quality. ECT parameters from this study are summarized in **Table S1**  Supplementary Tables 1-5
Genes (139): TEK CSF1 MICA CASP3 CXCL6 ICOSLG RNASE3 XPNPEP2 CDH3 THPO IL12B PRL CXCL5 HGF FAS CX3CL1 MPO CXCL10 MME PARK7 FASLG CTSD REN CTSL TNFSF13B CD5 CCL4 IL6R RETN AGER CCL13 IL27 FABP4 MB SIRT2 IL33R CCL3 OSM IL1RN ERBB4 CST5 FGF19 TNFRSF10B AGRP LTA KLK11 CCL25 CD40 EPO VEGFD PTPN22 ERBB3 CDCP1 CCL28 CCL8 CCL20 REG4 VIM TNFSF10 IL10 SELPLG CD274 IL18 CHI3L1 LILRB4 CXCL9 CA9 CD244 KITLG CXCL16 ITGA1 ADA NTRK3 STAMBP GAL TNFSF14 PRSS8 CCL2 AXIN1 KLK6 NTF3 WFDC2 SULT1A1 LYN TF IL17C PAPPA CCL19 DNER CXCL11 EGF MYD88 IL17RB CXCL13 GDF15 SLAMF1 IL7 CCL23 TNFSF11 SELE MMP7 LEP MIA FOLR1 CDKN1A PTX3 TGFA CD6 PGF IL10RB CXCL1 EGFR MMP10 SPON1 CCL7 TNFRSF9 TNFRSF1A LIFR TNFRSF4 IL6 EZR S100A12 AR TRRAP CD69 IKBKG TNFRSF1B MMP3 TNFRSF11B PECAM1 CSTB LITAF CD40LG FADD SRC ESM1 TNFSF12 NGF CCL11
